Source: Rummagene, which extracts columns of genes from supplementary tables. Genes are given as human symbols even where the study used another organism, and not in the table's order.

Genes (7): CD40, IL17A, IL17RA, IL36R, IRAK4, JAK1, PDE4A
Column: biomedicines-09-01168.nxml--Target

Paper: PMC8467309
